Paper: PMC4850888
Source: Rummagene, which extracts columns of genes from supplementary tables. Genes are given as human symbols even where the study used another organism, and not in the table's order.

Column: WeiMCS000380.nxml--GeneName
Caption: alterations (Zack et al. 2013). We identified four focal CNV segments containing <10 genes (**Table 3**)  Copy-number variations identified by whole-genome sequencingGNRH1LYNBRCA1, SSTR2, TOP2AOGFR, SRCPOLA1
Genes (9): ATP6AP1, BRD7, GFRA2, ITGA1, MAP3K9, MXRA5, PPFIBP2, TXNDC16, UBE2H
